Source: Rummagene, which extracts columns of genes from supplementary tables. Genes are given as human symbols even where the study used another organism, and not in the table's order.

Genes (1419): AAAS, AAGAB, AARS1, AARS2, ABCE1, ABHD14B, ABI3, ABLIM1, ABLIM3, ABRACL, ACAA1, ACACA, ACADVL, ACAT1, ACAT2, ACBD3, ACIN1, ACO2, ACOT13, ACOT9, ACOX1, ACSL1, ACSL3, ACSL4, ACSS2, ACTC1, ACTN1, ACTN4, ACTR3, ACY1, ADAM15, ADAR, ADD1, ADGRF5, ADGRL4, ADH1B, ADH5, ADIRF, ADPRS, ADSS2, AFDN, AGFG1, AGPS, AHCY, AHNAK, AIMP2, AK2, AK3, AK4, AKAP12, AKAP8, AKR1C1, AKR1C2, AKR1C3, ALDH1A1, ALDH1A2, ALDH1A3, ALDH1L1, ALDH1L2, ALDH4A1, ALDH9A1, ALDOC, ALG1, ALYREF, ANAPC1, ANAPC7, ANGPT2, ANKLE2, ANKRD13A, ANKS1A, ANP32A, ANXA11, ANXA3, ANXA4, ANXA5, ANXA6, ANXA7, AOX1, AP2A1, AP2B1, AP3B1, AP3D1, APBB1IP, API5, APLP2, APMAP, APOBEC3C, APP, APPL2, ARAP3, ARCN1, ARF4, ARF5, ARFGAP3, ARFIP1, ARHGAP1, ARHGAP17, ARHGAP18, ARHGAP29, ARHGAP35, ARHGDIB, ARHGEF10, ARHGEF15, ARL1, ARL3, ARL6IP1, ARRB1, ARVCF, ASAH1, ASB6, ASNS, ASPH, ASS1, ATAD1, ATIC, ATL3, ATOX1, ATP1A1, ATP1B1, ATP2B1, ATP2B4, ATP5F1A, ATP5F1B, ATP5F1C, ATP5F1D, ATP5MG, ATP5PB, ATP5PD, ATP5PO, ATP6V0C, ATP6V1B2, ATP6V1E1, ATP6V1F, ATP6V1H, ATXN10, ATXN2L, B4GALT5, BAG2, BCAP31, BCAR1, BCAT1, BCAT2, BID, BIN1, BLMH, BLVRB, BMX, BPNT1, BRAT1, BSG, BUB3, BZW1, BZW2, C11orf68, C1GALT1, C1QBP, C1orf198, C8orf82, CAD, CALD1, CALR, CALU, CAMK1, CAMK2D, CAND1, CAP1, CAPG, CAPN1, CAPN2, CAPNS1, CAPZA1, CARD16, CARHSP1, CARM1, CARS1, CASP3, CASP4, CASP6, CAST, CAV1, CAV2, CAVIN1, CAVIN2, CAVIN3, CBFB, CBR1, CBR3, CBS, CBX3, CCAR2, CCDC127, CCT2, CCT6A, CCT6B, CCT7, CCT8, CD109, CD248, CD44, CD47, CD59, CD81, CD9, CD93, CDA, CDC42EP1, CDC42EP2, CDC42EP3, CDH11, CDH13, CDH5, CDK1, CDK17, CDK5, CEMIP, CERCAM, CHMP4B, CHTOP, CIAPIN1, CIP2A, CISD1, CKAP5, CKB, CLEC14A, CLIC3, CLIC4, CLPB, CLUH, CMPK1, CNN3, COG7, COL12A1, COL16A1, COL18A1, COL1A1, COL1A2, COL3A1, COL4A1, COL4A2, COL5A1, COL5A2, COL6A1, COL6A2, COL6A3, COMMD2, COMMD8, COMT, COPA, COPB1, COPB2, COPE, COPG1, COPS2, COPS3, COPS5, COPS7B, COPS8, COPZ2, CORO1C, CORO7, COTL1, COX5A, CPM, CPNE3, CRABP2, CREB1, CRELD2, CRIM1, CRIP2, CRLF1, CROCC, CRTAP, CRYAB, CRYL1, CS, CSDE1, CSE1L, CSRP1, CST3, CSTB, CSTF2, CSTF3, CTIF, CTNNA1, CTNNA2, CTNNB1, CTNNBL1, CTNND1, CTSA, CTSB, CTSD, CUL4B, CUTA, CYB5B, CYB5R3, CYCS, CYFIP1, CYGB, CYP1B1, CYP51A1, CYRIA, CYRIB, DAB2, DAPK3, DCLK1, DCUN1D1, DCUN1D5, DCXR, DDAH1, DDAH2, DDR2, DDT, DDX17, DDX20, DDX21, DDX39A, DDX39B, DDX3X, DDX46, DDX47, DDX5, DDX51, DDX54, DDX56, DECR1, DERA, DHCR24, DHRS7, DHX15, DHX9, DIAPH2, DIDO1, DLAT, DLD, DLGAP4, DNAAF5, DNAJA1, DNAJC7, DNM1L, DNM2, DNPEP, DNPH1, DOCK11, DOCK4, DOCK6, DOCK7, DOCK9, DPP3, DPY30, DPYSL2, DR1, DST, DSTN, DUSP23, DUSP3, DYNLL1, DYSF, EBNA1BP2, ECE1, ECH1, ECHS1, ECM1, EDC4, EDF1, EEF1A1, EEF1B2, EEF1G, EFEMP1, EFHD2, EFTUD2, EGFR, EHD2, EHD3, EHD4, EIF1, EIF1B, EIF2AK2, EIF2S1, EIF3A, EIF3C, EIF3D, EIF3F, EIF3J, EIF4A1, EIF4B, EIF4E2, EIF4G3, EIF5, EIF5B, ELMO1, ELP2, EMC7, EMG1, ENG, EPB41L3, EPDR1, EPHA2, EPRS1, EPS8, EPS8L2, ERBIN, ERG, ERGIC1, ERLEC1, ERMP1, ERO1A, ESAM, ESD, ESYT1, ESYT2, ETF1, ETFA, ETFB, EWSR1, EXOC6, F11R, F3, F8A1, FABP4, FABP5, FADS2, FAF2, FAH, FAM107B, FAM114A1, FAM120A, FAM3C, FANCI, FAP, FAR1, FARP1, FARSA, FARSB, FASN, FASTKD2, FBLIM1, FBN1, FBXW11, FCGRT, FDFT1, FDPS, FERMT2, FERMT3, FHL1, FHOD1, FKBP10, FKBP11, FKBP1A, FKBP2, FKBP5, FKBP7, FKBP9, FLII, FLNA, FLNB, FLNC, FLOT2, FMNL3, FN1, FRYL, FSTL1, FTH1, FTL, FTO, FUBP1, FUBP3, FUS, G3BP1, G6PD, GABARAP, GABPA, GALNT5, GANAB, GAPVD1, GAR1, GART, GATAD2A, GBE1, GBF1, GBP1, GCFC2, GCN1, GCSH, GDI1, GDI2, GEMIN5, GET3, GFPT1, GFPT2, GGH, GHITM, GIMAP1, GIMAP4, GIMAP8, GINS3, GINS4, GIPC1, GLCE, GLMP, GLO1, GLRX, GLS, GLUD1, GLUL, GMFB, GMPPA, GMPPB, GNA13, GNAI2, GNB1, GNB2, GNPDA1, GNPNAT1, GNS, GOLGA3, GOLT1B, GOPC, GORASP2, GOT2, GPKOW, GPX1, GPX4, GRB10, GRN, GRPEL1, GSDME, GSN, GSS, GSTK1, GSTM2, GTF2E2, GTF2H4, GTF3C2, GUK1, GYS1, H1-0, H1-1, H1-10, H1-2, H2AC14, H2AC21, H2AZ2, H2BC13, H2BC21, H3-3A, H3C1, HADHA, HARS1, HCFC1, HCLS1, HDHD5, HDLBP, HERC4, HEXB, HHIP, HIBADH, HINT2, HIP1, HIP1R, HK2, HLA-A, HMG20A, HMGA1, HMGB1, HMGCL, HMGCS1, HMOX1, HMOX2, HNRNPA0, HNRNPA2B1, HNRNPA3, HNRNPD, HNRNPH1, HNRNPM, HPCAL1, HSBP1, HSD17B10, HSD17B2, HSDL1, HSDL2, HSP90AB1, HSPA12A, HSPA13, HSPA4, HSPA6, HSPA8, HSPB1, HSPB6, HSPB7, HSPB8, HSPBP1, HSPD1, HSPE1, HSPG2, HYOU1, IAH1, IARS1, ICAM1, ICAM2, IDH1, IDH2, IDI1, IFI30, IFI35, IFITM3, IFT27, IGF2BP1, IGF2BP2, IGF2BP3, ILF3, IMPA1, INF2, INTS1, IPO4, IPO5, IPO7, IQGAP1, IQGAP3, ISOC1, IST1, ISYNA1, ITGA11, ITGA2, ITGA3, ITGA6, ITGB3, ITGB4, ITPA, JAK1, JPT1, JUP, KANK2, KANK3, KATNAL2, KCMF1, KCTD12, KDELR2, KHDRBS1, KHSRP, KPNA2, KPNA3, KPNA4, KPNA6, KPNB1, KRT18, KYAT3, LACC1, LACTB, LACTB2, LAMA4, LAMB1, LAMB2, LAMC1, LAMTOR1, LARP1, LARS1, LASP1, LCP1, LDHA, LDHB, LGALS3, LGALS3BP, LGALS9, LGMN, LHPP, LIMA1, LIMS1, LMAN1, LMCD1, LMF2, LMNB1, LMO7, LOX, LPCAT2, LPCAT4, LPP, LPXN, LRP1, LRPAP1, LRPPRC, LRRC15, LRRC40, LRRC47, LRRC59, LRRC8A, LRRC8C, LSM6, LSS, LTBP1, LUZP1, LXN, LYN, LYPLA1, LYPLA2, LZIC, MACF1, MAP1A, MAP1B, MAP1LC3B, MAP2, MAP2K3, MAP4, MAP4K4, MAPK14, MAPRE2, MARCKS, MAT2A, MATR3, MAVS, MBNL1, MBOAT7, MCAM, MCCC1, MCTS1, MDC1, MDH1, ME2, MEAK7, MEMO1, METTL9, MFGE8, MGMT, MGST1, MIX23, MLLT11, MMAB, MMRN1, MMRN2, MMS19, MOB1A, MOB3A, MOXD1, MPHOSPH10, MPST, MPV17, MRC2, MRM3, MRPL12, MRPL13, MRPL17, MRPL19, MRPL23, MRPL28, MRPL39, MRPL4, MRPL44, MRPL47, MRPL57, MRPL9, MRPS22, MRPS34, MRPS35, MRPS6, MRPS7, MSMO1, MSN, MTA2, MTAP, MTCH1, MTCH2, MTFR2, MTHFD2, MTX2, MVK, MVP, MX1, MXRA8, MYH9, MYL1, MYL12B, MYL6, MYL6B, MYL9, MYO1B, MYO1C, MYO1D, MYO5A, MYO6, NACA, NAGA, NAGK, NAGLU, NAMPT, NAPG, NAPRT, NARS1, NASP, NAV1, NCDN, NCLN, NCSTN, NDRG1, NDUFA10, NDUFS1, NDUFS2, NDUFS4, NDUFV2, NECTIN2, NEDD4L, NEK7, NELFA, NELFCD, NENF, NES, NFU1, NHERF2, NIBAN1, NIBAN2, NID1, NIF3L1, NIPSNAP2, NIT2, NME2, NNT, NOL10, NOL4L, NOLC1, NONO, NOP14, NOTCH2, NOVA2, NPC2, NPM1, NPM3, NR2F2, NR3C1, NRDC, NSDHL, NSF, NSFL1C, NT5C, NT5C2, NT5E, NTMT1, NUBP1, NUCB1, NUCLEOLIN, NUDC, NUDCD3, NUDT1, NUP107, NUP188, NUP214, NUP50, NUP54, NUP93, NUTF2, NXF1, OAT, OCIAD2, OGDH, OSBPL8, OSTC, OTUB1, OXSR1, P2RX4, P3H1, P3H4, P4HA1, P4HA2, PABPC1, PABPC4, PAFAH1B3, PAICS, PALLD, PALMD, PAPSS2, PAWR, PBXIP1, PC, PCBD1, PCDH1, PCMT1, PCOLCE, PDCD5, PDE2A, PDGFRB, PDHA1, PDIA4, PDIA5, PDLIM5, PDLIM7, PDP1, PDXDC1, PDXK, PEA15, PECAM1, PELP1, PEPD, PEX11B, PFDN6, PFKM, PFN2, PGAM1, PGAM5, PGK1, PGLS, PGM1, PGM2, PGM2L1, PGM3, PGP, PGRMC1, PHB1, PHB2, PHGDH, PHLDB1, PICALM, PIK3C2A, PIN4, PIP4K2A, PIR, PITRM1, PKM, PKN1, PLA2G4A, PLBD2, PLCB3, PLD1, PLEC, PLEKHS1, PLIN2, PLIN3, PLOD3, PLPBP, PLPP3, PLS3, PLXNA2, PLXNB2, PLXND1, PML, PMPCA, PNN, PNP, PNPLA6, PNPT1, PODXL, POFUT1, POFUT2, POGLUT3, POLR2G, PON2, POP4, POSTN, PPA1, PPA2, PPFIA1, PPIC, PPID, PPM1F, PPM1G, PPOX, PPP1CA, PPP1CB, PPP1R12A, PPP1R12C, PPP1R13L, PPP1R14A, PPP1R14B, PPP1R18, PPP2R1B, PPP2R2A, PPP2R5D, PPP3CB, PPP5C, PQBP1, PRAF2, PRCP, PRDX3, PRDX4, PRDX5, PREP, PRIM2, PRKAG1, PRKAR2B, PRKCA, PRKRA, PRMT1, PRPF19, PRPF6, PRPS2, PRRC1, PRXL2A, PSAP, PSAT1, PSIP1, PSMA1, PSMB4, PSMB6, PSMC4, PSMC5, PSMD1, PSMD10, PSMD11, PSMD2, PSMD3, PSMD4, PSMF1, PSMG2, PSPH, PTGES, PTGES3, PTGIS, PTGS1, PTK2, PTK2B, PTK7, PTP4A2, PTPN1, PTPN11, PTPN12, PTX3, PUDP, PUM3, PVR, PXDN, PXK, PXN, PYCARD, PYGB, QKI, RAB21, RAB23, RAB31, RAB32, RAB3B, RAB3D, RAB3GAP1, RAB43, RAB5B, RAB7A, RAC1, RAC2, RACK1, RAD23B, RALA, RALB, RANBP1, RANBP6, RANGAP1, RASA4, RASIP1, RBBP4, RBM14, RBM27, RBM4, RBMS1, RBMS3, RBPMS, RCC1, RCC2, RCN3, RDX, RECK, REEP5, REXO2, RFC1, RFTN1, RHOB, RHOJ, RIC8A, RIGI, RILPL1, RNF213, RNH1, RNPEP, RNPS1, RPA1, RPA2, RPA3, RPL10A, RPL13, RPL17, RPL23, RPL23A, RPL27A, RPL29, RPL3, RPL32, RPL34, RPL35, RPL4, RPL5, RPL7, RPL8, RPLP0, RPLP1, RPN1, RPS12, RPS13, RPS15, RPS17, RPS2, RPS25, RPS26, RPS27A, RPS28, RPS8, RPS9, RPSA, RRAS, RRAS2, RRBP1, RRM1, RRM2, RRM2B, RSF1, RSU1, RTL8C, RTN3, RTN4, RUVBL1, RWDD1, S100A10, S100A11, S100A13, S100A16, S100A4, SACM1L, SAFB, SAMD4B, SAR1A, SART1, SART3, SCAMP1, SCARB1, SCFD1, SCRN3, SCYL1, SDCBP, SDHB, SEC14L1, SEC14L2, SEC22B, SEC23A, SEC23IP, SEC24A, SEC24D, SEC31A, SEC63, SELENBP1, SELENOM, SELENON, SEMA7A, SEPTIN11, SEPTIN7, SEPTIN8, SEPTIN9, SERBP1, SERPINB6, SERPINB9, SERPINE2, SERPINH1, SET, SF1, SF3A1, SF3A2, SF3B2, SFN, SFPQ, SGSH, SH2D4A, SH3BGRL2, SH3BGRL3, SH3BP4, SH3GL1, SH3KBP1, SHOC2, SHROOM4, SIRPA, SKIC8, SLC12A2, SLC1A4, SLC1A5, SLC25A13, SLC25A4, SLC25A6, SLC26A2, SLC29A1, SLC38A2, SLC3A2, SLC44A1, SLC4A1AP, SLFN11, SLFN5, SLIRP, SMARCA5, SMARCC1, SMC1A, SMC3, SMIM20, SMS, SMU1, SNAP23, SNCA, SNCG, SND1, SNRNP200, SNRNP40, SNRNP70, SNRPA, SNRPA1, SNRPD2, SNX18, SNX8, SNX9, SOD1, SORBS2, SP100, SPAG9, SPECC1L, SPR, SPTAN1, SPTBN1, SPTLC1, SQOR, SRI, SRM, SRP54, SRP9, SRPRA, SRPRB, SRRM2, SRSF1, SRSF2, SRSF3, SRSF7, SSB, SSBP1, SSR1, SSR4, STAB1, STAT1, STAT2, STAT3, STAT5A, STAT6, STING1, STIP1, STK10, STK3, STMN1, STOM, STOML2, STRAP, STRN4, STX12, STX18, STXBP5, SUCLG1, SUCLG2, SULT1B1, SULT1E1, SUMO4, SUPT16H, SURF4, SUSD2, SWAP70, SYMPK, SYNC, SYNCRIP, SYNM, SYNPO, TAF15, TAGLN, TAGLN2, TANC1, TAPBP, TARS1, TATDN1, TBC1D23, TBC1D4, TBC1D8, TBCA, TCAF2, TCIRG1, TCP1, TECR, TFAM, TFPI, TFRC, TGFB1I1, TGFBI, TGM2, THRAP3, THY1, TIGAR, TIMM13, TIMM50, TIMP1, TIMP3, TINAGL1, TIPE3, TJP2, TLN1, TLN2, TM9SF3, TMA16, TMA7, TMED2, TMED4, TMED9, TMEM109, TMEM11, TMEM14C, TMEM165, TMEM167A, TMEM43, TMTC3, TMX4, TNS1, TNS2, TOLLIP, TOM1, TOM1L2, TOMM22, TOMM70, TOP1, TOP2A, TOP2B, TOR1AIP2, TP53BP2, TP53I3, TPBG, TPD52L2, TPI1, TPM1, TPM3, TPM4, TPP1, TPR, TPT1, TRIM21, TRIM28, TRIM47, TRIO, TRIOBP, TRIP6, TRMT10C, TRMT11, TSLIG3B, TST, TTC1, TTYH3, TUBA4A, TUFM, TWF1, TWF2, TXN, TXNDC17, TXNDC5, TXNDC9, TYMS, UAP1, UAP1L1, UBA1, UBE2C, UBE2I, UBE2N, UBE4B, UBLCP1, UBR4, UBR5, UBXN4, UCHL1, UCHL5, UCK2, UFD1, UFL1, UFM1, UGDH, UGP2, UPF1, UQCR10, UQCRC1, UQCRC2, UQCRH, UROD, USO1, USP19, UTRN, VAMP5, VAPA, VARS1, VASN, VAT1, VBP1, VDAC1, VDAC3, VMA22, VPS13C, VPS18, VPS52, VWF, WARS1, WASHC5, WFS1, WIPF1, WWTR1, XPOT, XRCC5, XRCC6, YARS1, YARS2, YES1, YKT6, YTHDF2, YWHAH, YWHAQ, ZC3H4, ZC3H7B, ZC3HAV1L, ZDHHC13, ZNF185, ZNF207, ZNF428, ZPR1, ZYX, ZZEF1
Column: mmc3.xlsx-Supplementary_Data_2a-Unnamed_2

Paper: PMC9934493
